Paper: PMC2987981
Source: Rummagene, which extracts columns of genes from supplementary tables. Genes are given as human symbols even where the study used another organism, and not in the table's order.

Column: 1476-4598-9-281.nxml--Gene
Caption: Three micrograms of total RNA was reverse transcribed by M-MuLV reverse transcriptase with Oligo(dT)**1**  Primer sequences used in rtRT-PCRAREGIRS1CDKN2BID1SOX-9STC1TACSTD1TAGLNFRMD4AIER5LSP140SYN1LAMB1KERATIN 7KERATIN 8PROFILIN2GAPDH
Genes (13): CDKN2B, FRMD4A, IRS1, STC1, LAMB1, SYN1, GAPDH, SP140, ID1, EPCAM, TAGLN, AREG, IER5L
